Paper: PMC7786279 (part 2 of 3)
Gene lists read by software from the paper's tables and supplementary files (Rummagene). Names were converted to human gene symbols, whatever the organism studied; row order is not kept.

Column: Table_1.XLSX-Normal_regulatory-Unnamed_1
Genes (2068): AACS, AADAC, AADAT, AAK1, AARS1, AARS2, AASDH, AASDHPPT, AASS, ABAT, ABCA1, ABCB11, ABCB4, ABCB6, ABCC11, ABCC3, ABCD1, ABCG1, ABCG5, ABCG8, ABHD12, ABHD5, ABHD6, ABL1, ABL2, ACAA2, ACACB, ACAD11, ACAD8, ACAD9, ACADL, ACADM, ACADS, ACADSB, ACAT2, ACER2, ACER3, ACLY, ACMSD, ACO1, ACO2, ACOT1, ACOT12, ACOT2, ACOT4, ACOT6, ACOT7, ACOT8, ACOT9, ACOX1, ACOX2, ACOX3, ACP1, ACP2, ACP5, ACSF2, ACSF3, ACSL3, ACSL4, ACSL5, ACSL6, ACSM1, ACSM3, ACSM5, ACSS1, ACSS2, ACSS3, ACVR1, ACVR1B, ACVR1C, ACVR2A, ACVRL1, ACY3, ACYP1, ACYP2, ADA, ADCY1, ADCY3, ADCY4, ADCY5, ADCY6, ADCY7, ADCY9, ADH5, ADH6, ADI1, ADO, ADPGK, ADPRM, ADSL, ADSS1, ADSS2, AFMID, AGK, AGL, AGMAT, AGPAT2, AGPAT3, AGPAT4, AGPAT5, AGPS, AGXT2, AHCY, AHCYL1, AK2, AK3, AK4, AK9, AKR1A1, AKR1B1, AKR1B10, AKR1D1, AKR7A2, AKR7A3, AKT1, AKT2, AKT3, ALAD, ALAS1, ALDH18A1, ALDH1A2, ALDH1A3, ALDH1B1, ALDH1L1, ALDH3A1, ALDH3A2, ALDH3B1, ALDH4A1, ALDH5A1, ALDH6A1, ALDH7A1, ALDH9A1, ALDOA, ALDOC, ALG1, ALG10, ALG10B, ALG11, ALG12, ALG13, ALG14, ALG2, ALG3, ALG5, ALG8, ALG9, ALOX12, ALOX15, ALOX15B, ALOX5, ALPL, AMD1, AMDHD2, AMPD2, AMPD3, AMT, AMY2B, ANGPTL4, ANPEP, AOC3, APIP, APOA5, APRT, AQP1, AQP3, AQP4, AQP7, AQP9, ARAF, ARID4B, ARSA, ARSB, ARSD, ARSL, ART4, ASAH1, ASAH2, ASH1L, ASL, ASNS, ASPA, ASPG, ASRGL1, ATAD2, ATIC, ATM, ATP10D, ATP11A, ATP11B, ATP11C, ATP1A1, ATP1B1, ATP1B2, ATP1B3, ATP6AP1, ATP6V0A1, ATP6V0A2, ATP6V0B, ATP6V0C, ATP6V0D1, ATP6V0E1, ATP6V0E2, ATP6V1A, ATP6V1B2, ATP6V1C1, ATP6V1D, ATP6V1E1, ATP6V1E2, ATP6V1F, ATP6V1G1, ATP6V1H, ATP8A1, ATP8B1, ATP8B2, ATP8B4, ATP9B, ATR, ATRX, AUH, AURKA, AURKB, B3GALNT2, B3GALT4, B3GALT6, B3GAT1, B3GAT3, B3GNT2, B3GNT3, B3GNT5, B3GNT9, B4GALNT1, B4GALT1, B4GALT2, B4GALT3, B4GALT4, B4GALT6, B4GALT7, BAAT, BBOX1, BCAP31, BCAT2, BCHE, BCKDHA, BCKDHB, BCR, BDH1, BDH2, BLK, BMP2K, BMPR1A, BMPR2, BPGM, BPNT1, BPNT2, BRAF, BSCL2, BST1, BTD, BTK, C1GALT1, C1GALT1C1, CA1, CA13, CA14, CA2, CA5A, CA5B, CAD, CAMK1, CAMK1D, CAMK2B, CAMK2D, CAMK2G, CAMK4, CAMKK2, CANT1, CAPN3, CARNS1, CARS1, CARS2, CASK, CBR1, CBR4, CBS, CBX1, CD38, CDC14A, CDC14B, CDC25B, CDC42BPA, CDC42BPB, CDC7, CDIPT, CDK1, CDK10, CDK11A, CDK11B, CDK12, CDK13, CDK14, CDK16, CDK17, CDK18, CDK19, CDK2, CDK20, CDK3, CDK4, CDK6, CDK8, CDK9, CDKL1, CDKL3, CDKN3, CDS2, CEPT1, CERCAM, CERK, CERS2, CERS4, CERS6, CERT1, CES2, CES3, CES5A, CFAP410, CFTR, CH25H, CHD1, CHD2, CHD3, CHD4, CHD6, CHD7, CHD8, CHD9, CHDH, CHEK1, CHEK2, CHKA, CHKB, CHMP4A, CHPF, CHPT1, CHST11, CHST12, CHST13, CHST15, CHST4, CHST7, CHST9, CHSY1, CHSY3, CHUK, CILK1, CIT, CKB, CLK2, CLK3, CLK4, CLYBL, CMAS, CMPK2, CNDP1, CNDP2, COASY, COLGALT1, COMT, COPA, COPB1, COPB2, COPE, COPG1, COPG2, COQ2, COQ3, COQ5, COQ6, COQ7, COX10, COX15, COX17, COX5A, COX5B, COX6B1, COX7A1, COX7A2, COX7A2L, COX7B, COX8A, COXFA4, COXFA4L2, CPOX, CPT1A, CPT1B, CPT2, CRAT, CRCP, CRLS1, CROT, CRYL1, CRYZ, CS, CSAD, CSF1R, CSGALNACT1, CSGALNACT2, CSK, CSNK1A1, CSNK1D, CSNK1E, CSNK1G1, CSNK1G2, CSNK1G3, CSNK2A1, CSNK2A2, CSNK2B, CTBP1, CTDP1, CTDSP1, CTDSP2, CTDSPL, CTDSPL2, CTH, CTPS1, CTPS2, CTSA, CTSC, CTSF, CTSH, CTSL, CTSO, CTSW, CTSZ, CYBB, CYBRD1, CYC1, CYP11A1, CYP17A1, CYP1A1, CYP1A2, CYP1B1, CYP21A2, CYP26A1, CYP26B1, CYP27A1, CYP2A13, CYP2B6, CYP2C8, CYP2J2, CYP2R1, CYP2S1, CYP2U1, CYP39A1, CYP3A43, CYP3A7, CYP46A1, CYP4A22, CYP4F11, CYP4F12, CYP4F2, CYP4F22, CYP4F3, CYP51A1, CYP7A1, CYP7B1, DAD1, DAGLB, DAO, DAPK1, DAPK3, DARS1, DARS2, DBH, DBI, DBT, DCK, DCTD, DDC, DDO, DDOST, DDR2, DDX1, DDX10, DDX11, DDX18, DDX20, DDX23, DDX24, DDX27, DDX31, DDX39A, DDX3X, DDX3Y, DDX41, DDX42, DDX46, DDX47, DDX50, DDX51, DDX54, DDX55, DDX56, DDX6, DECR2, DEGS1, DEGS2, DERA, DGAT1, DGAT2, DGKA, DGKD, DGKE, DGKG, DGKQ, DGKZ, DGUOK, DHCR24, DHCR7, DHDDS, DHFR, DHODH, DHRS9, DHTKD1, DHX15, DHX16, DHX30, DHX35, DHX36, DHX37, DHX38, DHX57, DHX8, DHX9, DIO1, DLAT, DLD, DLST, DMAC2L, DMGDH, DMPK, DNA2, DNM1L, DNM2, DNMT1, DNMT3A, DNMT3L, DOLK, DOLPP1, DOT1L, DPAGT1, DPEP2, DPM1, DPM3, DPYD, DPYSL2, DPYSL3, DSE, DUSP1, DUSP10, DUSP11, DUSP12, DUSP16, DUSP2, DUSP22, DUSP23, DUSP3, DUSP5, DUSP7, DUSP8, DUT, DYNC2H1, DYRK1A, DYRK1B, DYRK2, DYRK3, DYRK4, EBP, ECH1, ECHDC1, ECI1, ECI2, EHHADH, EHMT1, EHMT2, EIF2AK1, EIF2AK2, EIF2AK3, EIF2AK4, EIF4A2, EIF4A3, ELOVL1, ELOVL2, ELOVL5, ENGASE, ENO2, ENO3, ENOPH1, ENPP1, ENPP3, ENTPD1, ENTPD4, ENTPD5, ENTPD6, ENTPD8, EPHA1, EPHA2, EPHA3, EPHB6, EPHX2, EPM2A, EPRS1, ERBB2, ERBB3, ERCC2, ERCC3, ERN1, ESCO1, ESD, ETFA, ETFB, ETFDH, ETNK1, ETNK2, ETNPPL, EXT1, EXT2, EXTL2, EXTL3, EYA2, EYA3, EZH1, EZH2, FAAH, FAAH2, FABP4, FABP5, FADS1, FADS2, FADS3, FADS6, FAH, FAM20B, FAM227B, FAR1, FARS2, FARSA, FARSB, FAS, FASN, FASTK, FAXDC2, FCSK, FDFT1, FDPS, FECH, FER, FES, FGFR1, FGFR2, FGFR3, FGFR4, FGGY, FGR, FH, FIG4, FITM1, FITM2, FLAD1, FLT1, FLT4, FMO1, FMO2, FMO4, FMO5, FN3K, FN3KRP, FNTA, FNTB, FPGS, FPGT, FRK, FTCD, FUCA2, FUT1, FUT2, FUT6, FUT8, FUT9, FXN, FYN, G0S2, G6PC3, G6PD, GAA, GAK, GAL3ST1, GALC, GALE, GALK1, GALK2, GALM, GALNS, GALNT10, GALNT11, GALNT14, GALNT16, GALNT18, GALNT2, GALNT3, GALNT4, GALNT7, GALT, GANAB, GANC, GARS1, GART, GATM, GBA1, GBA2, GBE1, GBGT1, GCAT, GCDH, GCH1, GCLC, GCLM, GCNT1, GCNT2, GCNT3, GCSH, GDA, GFM1, GFM2, GFPT1, GFPT2, GFUS, GGACT, GGCT, GGH, GGPS1, GGT5, GGT7, GK, GK5, GLA, GLB1, GLB1L, GLCE, GLDC, GLIPR1, GLO1, GLOD4, GLRX, GLRX2, GLS, GLS2, GLT8D1, GLT8D2, GLTP, GLUD2, GLUL, GLYAT, GLYCTK, GMDS, GMPPA, GMPPB, GMPR, GMPR2, GMPS, GNE, GNMT, GNPAT, GNPDA1, GNPDA2, GNPNAT1, GNS, GOT1, GPAA1, GPAM, GPCPD1, GPD1, GPD1L, GPD2, GPHN, GPI, GPT, GPT2, GPX1, GPX8, GRHPR, GSS, GSTA4, GSTM1, GSTM2, GSTM3, GSTM4, GSTM5, GSTO1, GSTO2, GSTP1, GSTT2, GSTZ1, GTF2F1, GTF2F2, GUK1, GUSB, GYG1, GYG2, GYS1, GYS2, H6PD, HAAO, HADH, HADHA, HADHB, HAGH, HAL, HAO1, HAO2, HARS1, HARS2, HCK, HCN3, HCST, HEXA, HEXB, HEXD, HGD, HGSNAT, HHAT, HIBADH, HIBCH, HIF1A, HIGD2A, HIPK1, HIPK2, HIPK3, HK1, HK2, HK3, HKDC1, HLCS, HMBS, HMGCL, HMGCR, HMGCS1, HNMT, HOGA1, HPGD, HPGDS, HPRT1, HPS3, HPSE, HS2ST1, HS3ST1, HS3ST2, HS3ST3B1, HS6ST1, HSD11B1, HSD11B1L, HSD17B10, HSD17B12, HSD17B14, HSD17B2, HSD17B3, HSD17B6, HSD17B7, HSD17B8, HSD3B1, HSD3B2, HSD3B7, HSPG2, HTATIP2, HYAL1, HYAL2, HYAL3, IARS1, IARS2, ICMT, IDH1, IDH2, IDH3A, IDH3B, IDH3G, IDO1, IDO2, IDS, IDUA, IFIH1, IGF1R, IK, IKBKB, IL18BP, IL4I1, ILK, ILKAP, IMPA1, IMPA2, IMPDH1, IMPDH2, INMT, INO80, INPP1, INPP4A, INPP4B, INPP5A, INPP5B, INPP5D, INPP5E, INPP5F, INPPL1, INSR, IP6K1, IP6K2, IP6K3, IPMK, IPPK, IRAK1, IRAK2, IRAK3, IRAK4, IREB2, ISYNA1, ITK, ITPK1, ITPKB, ITPKC, IVD, JAK1, JAK2, JAK3, JMJD7-PLA2G4B, KALRN, KARS1, KATNA1, KATNAL1, KATNAL2, KDR, KDSR, KHK, KIF3B, KMO, KMT2A, KMT2B, KMT2C, KMT2D, KMT2E, KPNA6, LAP3, LARS1, LARS2, LATS1, LATS2, LBR, LCAT, LCK, LCLAT1, LDHB, LDHD, LDLR, LGMN, LHPP, LIAS, LIMK1, LIMK2, LIPA, LIPC, LIPG, LIPT1, LMTK2, LPCAT1, LPCAT2, LPCAT3, LPCAT4, LPGAT1, LPIN1, LPIN2, LPIN3, LPL, LPO, LRRC51, LRRK1, LRRK2, LSS, LTA4H, LTK, LYN, LYPLA1, LYPLA2, LYZ, MACROD1, MACROD2, MAN1A2, MAN1B1, MAN1C1, MAN2A1, MAN2A2, MAN2B1, MAN2B2, MANBA, MANSC1, MAOA, MAOB, MAP2K1, MAP2K2, MAP2K3, MAP2K4, MAP2K5, MAP2K6, MAP2K7, MAP3K1, MAP3K10, MAP3K11, MAP3K12, MAP3K13, MAP3K2, MAP3K3, MAP3K4, MAP3K5, MAP3K6, MAP3K8, MAP4K1, MAP4K3, MAP4K4, MAP4K5, MAPK10, MAPK12, MAPK13, MAPK14, MAPK6, MAPK7, MAPK8, MAPK9, MAPKAPK2, MAPKAPK3, MAPKAPK5, MARK2, MARK3, MARK4, MARS2, MAST2, MAST3, MAST4, MASTL, MAT1A, MAT2A, MAT2B, MATK, MBOAT1, MBOAT2, MBOAT7, MCAT, MCCC1, MCCC2, MCEE, MCM2, MCM3, MCM4, MCM5, MCM6, MCM7, MCM8, MCM9, MDH1, MDH2, MDP1, ME1, ME2, ME3, MECR, MERTK, MET, MFSD2A, MGAT1, MGAT2, MGAT4A, MGAT4B, MGAT5, MGLL, MGST3, MIA3, MINK1, MINPP1, MKNK1, MLKL, MMAA, MMAB, MMUT, MOCS1, MOCS2, MOGAT2, MOGAT3, MOGS, MOK, MOXD1, MPI, MPST, MRI1, MSMO1, MTAP, MTHFD1L, MTHFD2, MTHFD2L, MTHFS, MTM1, MTMR1, MTMR12, MTMR14, MTMR2, MTMR3, MTMR6, MTPAP, MTR, MTTP, MVD, MVK, MYBBP1A, MYLK, MYO5B, NAA10, NAA20, NAA40, NAA50, NAA60, NAA80, NAAA, NADK, NADK2, NADSYN1, NAE1, NAGA, NAGLU, NAMPT, NANP, NANS, NARS1, NARS2, NAT10, NAT14, NAT8, NAT9, NAV2, NDST1, NDST2, NDUFA1, NDUFA10, NDUFA12, NDUFA13, NDUFA2, NDUFA3, NDUFA5, NDUFA6, NDUFA7, NDUFA8, NDUFA9, NDUFAB1, NDUFB10, NDUFB11, NDUFB3, NDUFB4, NDUFB5, NDUFB6, NDUFB7, NDUFB8, NDUFB9, NDUFC2, NDUFS1, NDUFS2, NDUFS3, NDUFS4, NDUFS6, NDUFS8, NDUFV1, NDUFV3, NEK1, NEK3, NEK4, NEK6, NEK8, NEK9, NEU1, NEU3, NEU4, NIT2, NLK, NME1, NME1-NME2, NME2, NME3, NME6, NME7, NMNAT1, NMNAT3, NMRK1, NNMT, NNT, NOL9, NOS3, NPAS2, NPC1, NPC1L1, NPEPPS, NPR1, NPR2, NQO1, NSD1, NSDHL, NSF, NT5C2, NT5C3A, NT5C3B, NT5DC3, NT5E, NTAN1, NTAQ1, NTPCR, NTRK2, NUAK2, NUDT12, NUDT4, NUDT5, NUDT9, NUP107, NUP133, NUP153, NUP155, NUP160, NUP188, NUP205, NUP210, NUP214, NUP35, NUP37, NUP43, NUP54, NUP62, NUP62CL, NUP85, NUP88, NUP93, OARD1, OAT, OBSL1, OCRL, ODC1, OGDH, OGDHL, OGT, OPLAH, OTC, OXSM, OXSR1, P4HA1, P4HA2, PADI4, PAFAH1B1, PAFAH1B2, PAFAH1B3, PAFAH2, PAICS, PAK1, PAK2, PAK4, PANK1, PANK2, PANK3, PANK4, PAPOLA, PAPOLG, PAPSS1, PAPSS2, PARS2, PASK, PC, PCBD1, PCBD2, PCCA, PCCB, PCK2, PCTP, PCYOX1, PCYT1A, PCYT2, PDE11A, PDE1A, PDE1B, PDE2A, PDE3A, PDE3B, PDE4A, PDE4B, PDE4D, PDE5A, PDE6G, PDE7A, PDE7B, PDE8A, PDE8B, PDE9A, PDGFRB, PDHA1, PDHB, PDHX, PDK1, PDK2, PDK3, PDK4, PDP1, PDP2, PDPK1, PDSS1, PDSS2, PDXP, PEAK1, PECR, PEMT, PFAS, PFKFB1, PFKFB2, PFKFB3, PFKL, PFKM, PFKP, PGAM1, PGAM4, PGAM5, PGAP1, PGD, PGK1, PGLS, PGM1, PGM2, PGM3, PGM5, PHGDH, PHKA2, PHKB, PHKG2, PHLPP2, PHOSPHO2, PHYH, PI4K2A, PI4K2B, PI4KA, PI4KB, PIGA, PIGB, PIGC, PIGF, PIGG, PIGH, PIGK, PIGL, PIGM, PIGN, PIGO, PIGP, PIGQ, PIGS, PIGT, PIGU, PIGV, PIGX, PIGZ, PIK3C2B, PIK3C2G, PIK3C3, PIK3CA, PIK3CB, PIK3CD, PIK3R1, PIK3R2, PIK3R3, PIK3R5, PIKFYVE, PIM1, PIM2, PIM3, PIP4K2A, PIP4K2C, PIP5K1A, PIP5K1C, PIPOX, PISD, PKLR, PKM, PKMYT1, PKN1, PKN2, PKN3, PLA2G12A, PLA2G12B, PLA2G15, PLA2G2A, PLA2G4B, PLA2G4C, PLA2G5, PLA2G6, PLA2G7, PLAAT2, PLAAT3, PLCB1, PLCB2, PLCB3, PLCD1, PLCD3, PLCG1, PLCG2, PLCL2, PLCXD2, PLD1, PLD2, PLD3, PLD6, PLIN1, PLIN2, PLIN3, PLIN4, PLK2, PLK3, PLOD1, PLOD2, PLOD3, PLTP, PMM1, PMM2, PMPCA, PMVK, PNPLA2, PNPLA3, PNPLA4, PNPLA6, PNPLA7, PNPLA8, PNPO, PNPT1, POFUT3, POFUT4, POGLUT1, POLA1, POLA2, POLB, POLD1, POLD2, POLD3, POLD4, POLE, POLE3, POLG, POLG2, POLH, POLI, POLK, POLL, POLM, POLR1A, POLR1B, POLR1C, POLR1D, POLR1E, POLR1H, POLR2A, POLR2B, POLR2C, POLR2D, POLR2G, POLR2J, POLR2K, POLR2L, POLR3A, POLR3B, POLR3C, POLR3D, POLR3E, POLR3F, POLR3G, POLR3GL, POLR3H, POLR3K, POMGNT1, PORCN, PPA1, PPA2, PPAT, PPCDC, PPCS, PPIP5K1, PPIP5K2, PPM1A, PPM1D, PPM1G, PPM1K, PPM1L, PPM1M, PPOX, PPP1CA, PPP1CB, PPP1CC, PPP1R1A, PPP1R2, PPP1R3B, PPP1R3C, PPP2CA, PPP2CB, PPP2R1A, PPP2R3B, PPP3CA, PPP3CB, PPP3CC, PPP3R1, PPP5C, PPP6C, PPT1, PPT2, PRDX2, PRDX3, PRDX4, PRDX5, PRKAA1, PRKAB2, PRKACA, PRKACB, PRKAG2, PRKAR1A, PRKAR1B, PRKAR2A, PRKAR2B, PRKCA, PRKCB, PRKCD, PRKCE, PRKCI, PRKCSH, PRKCZ, PRKD1, PRKD2, PRKD3, PRKDC, PRKG1, PRKX, PRODH2, PRP4K, PRPF31, PRPF4, PRPS1, PRPS2, PRXL2B, PSAT1, PSKH1, PSPH, PTDSS1, PTDSS2, PTEN, PTGES2, PTGIS, PTGR1, PTGR3, PTGS1, PTGS2, PTK2B, PTK6, PTK7, PTP4A1, PTPMT1, PTPN1, PTPN11, PTPN12, PTPN18, PTPN2, PTPN21, PTPN22, PTPN23, PTPN3, PTPN4, PTPN6, PTPN7, PTPRA, PTPRB, PTPRD, PTPRE, PTPRF, PTPRG, PTPRH, PTPRJ, PTPRK, PTPRM, PTPRN2, PTPRU, PTS, PXDN, PYCR1, PYCR2, PYGB, PYGL, PYURF, QARS1, QDPR, QTGAL, RAD54L2, RAD9A, RAF1, RANBP2, RARS1, RARS2, RBKS, RBP1, RDH10, RDH11, RDH12, RDH13, RDH14, RDH16, RDH5, RECQL, RECQL4, RECQL5, RENBP, REV3L, RFC5, RFK, RGL1, RIOK1, RIOK2, RIOK3, RIPK1, RIPK2, RIPK3, RIPK4, RNF123, RNPEP, ROCK1, ROCK2, RPAP2, RPE, RPN1, RPN2, RPP14, RPS6KA1, RPS6KA2, RPS6KA3, RPS6KA4, RPS6KA5, RPS6KB1, RPS6KB2, RPS6KC1, RRM1, RRM2, RRM2B, RTEL1, RUVBL2, RYK, SACM1L, SARDH, SARS1, SARS2, SC5D, SCARB1, SCCPDH, SCD, SCD5, SCLY, SDC1, SDHA, SDHB, SDHC, SDHD, SDR42E1, SDS, SDSL, SEC11A, SEC11C, SETD1A, SETD1B, SETD2, SETD7, SETDB1, SETMAR, SGK3, SGMS1, SGMS2, SGPP1, SGSH, SH3BP1, SH3GLB1, SHMT1, SHMT2, SIK2, SIK3, SIRT1, SIRT2, SIRT3, SIRT5, SIRT6, SIRT7, SLC10A1, SLC11A1, SLC11A2, SLC12A2, SLC12A4, SLC12A6, SLC12A7, SLC13A1, SLC13A3, SLC15A1, SLC16A1, SLC16A10, SLC16A12, SLC16A13, SLC16A2, SLC16A3, SLC16A4, SLC16A7, SLC17A1, SLC17A3, SLC17A4, SLC17A5, SLC18A2, SLC19A1, SLC19A2, SLC19A3, SLC1A1, SLC1A2, SLC1A3, SLC1A4, SLC1A5, SLC20A1, SLC20A2, SLC22A3, SLC22A5, SLC22A7, SLC23A1, SLC23A2, SLC25A1, SLC25A10, SLC25A11, SLC25A12, SLC25A13, SLC25A14, SLC25A15, SLC25A16, SLC25A17, SLC25A18, SLC25A19, SLC25A20, SLC25A22, SLC25A26, SLC25A27, SLC25A28, SLC25A29, SLC25A3, SLC25A37, SLC25A5, SLC25A6, SLC26A1, SLC26A11, SLC26A6, SLC27A1, SLC27A2, SLC27A3, SLC27A4, SLC27A5, SLC28A1, SLC29A1, SLC29A2, SLC29A3, SLC2A1, SLC2A10, SLC2A11, SLC2A12, SLC2A13, SLC2A2, SLC2A8, SLC2A9, SLC30A1, SLC33A1, SLC35A1, SLC35A2, SLC35A3, SLC35B2, SLC35B4, SLC35C1, SLC35D1, SLC35D2, SLC36A4, SLC37A1, SLC37A4, SLC38A1, SLC38A2, SLC38A4, SLC39A1, SLC39A10, SLC39A14, SLC39A3, SLC39A4, SLC39A5, SLC39A6, SLC39A8, SLC3A1, SLC3A2, SLC40A1, SLC43A1, SLC43A2, SLC44A1, SLC44A2, SLC44A3, SLC44A5, SLC46A1, SLC47A1, SLC4A2, SLC4A4, SLC4A7, SLC51A, SLC51B, SLC5A3, SLC5A6, SLC5A9, SLC6A1, SLC6A12, SLC6A13, SLC6A6, SLC6A8, SLC7A2, SLC7A5, SLC7A6, SLC7A7, SLC7A8, SLC7A9, SLC9A1, SLC9A9, SLCO1A2, SLCO1B1, SLCO1B3, SLCO2A1, SLCO2B1, SLCO3A1, SLK, SMARCAD1, SMARCAL1, SMG1, SMPD1, SMPD2, SMPD3, SMPD4, SMS, SMYD3, SNRK, SNRNP200, SOAT1, SOD3, SORD, SPAST, SPCS2, SPCS3, SPHK1, SPHK2, SPR, SPRYD3, SPTLC1, SPTLC2, SPTLC3, SQLE, SRC, SRD5A1, SRD5A3, SREBF1, SRM, SRPK1, SRPK2, SRR, SSH1, SSH2, SSH3, SSU72, ST3GAL1, ST3GAL2, ST3GAL3, ST3GAL4, ST3GAL5, ST3GAL6, ST6GAL1, ST6GAL2, ST6GALNAC3, ST8SIA1, ST8SIA5, STARD3, STARD4, STARD5, STARD7, STARD8, STK10, STK11, STK16, STK17A, STK17B, STK24, STK25, STK3, STK36, STK38, STK38L, STK39, STK4, STT3A, STT3B, STYXL1, SUCLA2, SUCLG1, SUCLG2, SULT1A1, SULT1A2, SULT1B1, SULT1E1, SULT2B1, SUOX, SUV39H1, SUV39H2, SYK, SYNJ1, SYNJ2, TAF1, TALDO1, TAOK1, TAOK2, TAOK3, TARS1, TARS2, TARS3, TBK1, TCIRG1, TDO2, TEC, TECR, TEK, TENT2, TENT4A, TESK1, TESK2, TGDS, TGFBR1, TGFBR2, THNSL1, TIAM2, TIE1, TK1, TK2, TKT, TLK1, TLK2, TM6SF2, TM7SF2, TMEM54, TMLHE, TNFRSF21, TNIK, TNK1, TNK2, TNRC6B, TP53RK, TPH1, TPH2, TPI1, TPK1, TPO, TPP1, TREH, TREX1, TRIB3, TRIO, TRPM7, TST, TUFM, TUSC3, TUT4, TUT7, TXNRD1, TXNRD2, TXNRD3, TYK2, TYMP, TYMS, TYW2, UAP1, UAP1L1, UBIAD1, UBLCP1, UCK1, UCKL1, UCP2, UGCG, UGDH, UGGT1, UGGT2, UGP2, UGT2A1, UGT2A3, UGT2B11, UGT2B15, UGT2B17, UGT2B4, UGT3A1, UGT8, UHMK1, ULK1, ULK2, ULK3, ULK4, UMPS, UPB1, UPP1, UPP2, UPRT, UQCR10, UQCRB, UQCRC1, UQCRC2, UQCRFS1, UROC1, UROD, UST, UXS1, VAPA, VAPB, VARS1, VARS2, VNN1, VNN2, VPS29, VRK1, VRK2, VRK3, WARS1, WARS2, WEE1, WNK1, WNK3, WRN, WWOX, XDH, XPO6, XPO7, XYLB, XYLT2, YARS1, YARS2, YES1, YKT6, ZAP70, ZDHHC1, ZDHHC11, ZDHHC12, ZDHHC13, ZDHHC14, ZDHHC16, ZDHHC17, ZDHHC18, ZDHHC2, ZDHHC20, ZDHHC21, ZDHHC23, ZDHHC24, ZDHHC3, ZDHHC4, ZDHHC5, ZDHHC6, ZDHHC7, ZDHHC8, ZDHHC9

Column: Table_1.XLSX-HCC_regularoty-Regulatory_Network_of_HCC_Liver_Tissue
Genes (1309): AATF, ABL1, ABT1, ABTB1, AEBP1, AEBP2, AFF4, AHR, AIP, AIRE, AKAP17A, AKT1, AKT2, AKT3, ALX3, ALX4, ALYREF, ANKRA2, ANKRD1, ANKRD2, ANKRD6, ANKS3, ANKZF1, APBB2, APC, AR, ARHGEF12, ARID1A, ARID1B, ARID3A, ARID3B, ARID4A, ARID4B, ARID5A, ARID5B, ARNT, ARNT2, ASB4, ASB6, ASB8, ASB9, ASCC1, ASCC2, ASCC3, ASCL1, ASCL2, ASH1L, ASH2L, ATF1, ATF2, ATF3, ATF4, ATF5, ATF6, ATF7, ATF7IP, ATM, ATRX, BACH1, BACH2, BARD1, BARX1, BARX2, BATF, BATF3, BAZ1A, BAZ1B, BBC3, BBX, BCL11A, BCL11B, BCL3, BCL6, BCL6B, BCLAF1, BCR, BDP1, BHLHA15, BHLHE22, BHLHE40, BHLHE41, BIN1, BLZF1, BMAL2, BMP2, BMP4, BMP6, BMPR1A, BMPR1B, BPTF, BRCA1, BRCA2, BRD1, BRD2, BRD7, BRD8, BRDT, BRF1, BRIP1, BRWD1, BTAF1, BTF3, BTG1, BTG2, C1D, CALCOCO1, CBFA2T2, CBFA2T3, CBFB, CBX3, CBX5, CBX7, CBX8, CCDC6, CCND1, CDC5L, CDKN1A, CDKN2A, CDX1, CDX2, CEBPA, CEBPB, CEBPG, CEBPZ, CELF3, CENPB, CENPK, CERS2, CHAF1A, CHD1, CHD4, CHD8, CIC, CIITA, CITED1, CITED2, CITED4, CLASRP, CLOCK, CNBP, CNOT2, CNOT4, CNOT6, CNOT7, CNOT8, CNTRL, COIL, COPS2, COPS5, CPEB1, CREB1, CREB3, CREB3L1, CREB3L2, CREB3L3, CREB3L4, CREB5, CREBBP, CREBZF, CREG1, CREM, CRTC1, CRX, CRY1, CSDE1, CSRP2, CTBP1, CTCF, CTDP1, CTDSPL, CTNNB1, CTNNBIP1, CTNNBL1, CUX1, CUX2, CXXC1, DAB2, DACH1, DACH2, DAXX, DAZAP2, DBP, DCP1A, DDB1, DDB2, DDX20, DDX5, DDX54, DEAF1, DEDD, DEDD2, DEK, DENND4A, DHX38, DLX1, DLX2, DLX4, DLX5, DMAP1, DMBX1, DMRTA1, DMTF1, DNAJC2, DNMT1, DNMT3A, DNMT3L, DOT1L, DPF1, DPF2, DR1, DRAP1, DTX1, E2F1, E2F2, E2F3, E2F5, E2F6, E2F7, E2F8, E4F1, EAF1, EBF1, ECD, EED, EGR1, EGR2, EGR3, EHF, EHMT1, EHMT2, EIF2AK2, EIF5B, ELAVL2, ELF1, ELF2, ELF3, ELF4, ELF5, ELK1, ELK4, ELL, ELL2, ELL3, ELOA, ELOB, ELOC, EMX1, EN2, EOMES, EP400, EPAS1, EPC1, ERCC2, ERCC3, ERCC6, ERCC8, ERF, ERG, ESPL1, ESR1, ESR2, ESRRA, ESRRB, ESRRG, ETS1, ETV1, ETV2, ETV3, ETV4, ETV5, ETV6, ETV7, EWSR1, EYA2, EYA3, EYA4, EZH1, EZH2, F2, FBXO7, FHL2, FHL5, FIZ1, FLI1, FMR1, FOS, FOSB, FOSL1, FOSL2, FOXA1, FOXA2, FOXA3, FOXC1, FOXC2, FOXD2, FOXE1, FOXF1, FOXF2, FOXG1, FOXH1, FOXJ1, FOXJ2, FOXJ3, FOXK1, FOXK2, FOXL1, FOXM1, FOXN1, FOXN3, FOXO1, FOXO3, FOXO4, FOXP1, FOXP2, FOXP3, FOXP4, FOXQ1, FOXS1, FUBP1, FUBP3, FUS, FXR1, FXR2, GABPB1, GATA1, GATA2, GATA3, GATA4, GATA5, GATA6, GATAD2A, GATAD2B, GBX1, GCFC2, GCM1, GEMIN2, GFI1, GLI1, GLI2, GLI3, GLIS1, GLIS3, GMEB1, GMEB2, GNRH1, GRHL1, GTF2A1, GTF2A1L, GTF2A2, GTF2B, GTF2E1, GTF2E2, GTF2F1, GTF2F2, GTF2H1, GTF2H3, GTF2I, GTF2IRD1, GTF3A, GTF3C1, GTF3C2, GTF3C3, GTF3C4, GTF3C5, GZF1, H1-0, H1-2, H1-4, H2BC15, H2BC21, H2BC5, H2BC8, HABP4, HAND2, HAX1, HBP1, HCFC1, HCLS1, HDAC1, HDAC10, HDAC11, HDAC2, HDAC3, HDAC4, HDAC5, HDAC7, HDAC8, HDAC9, HDGF, HDX, HELZ, HERPUD1, HES1, HES5, HES6, HES7, HESX1, HEXIM1, HEY1, HEY2, HEYL, HHEX, HIC1, HIC2, HIF1A, HIF1AN, HIF3A, HINFP, HIPK2, HIVEP1, HIVEP2, HIVEP3, HLF, HLTF, HMBOX1, HMG20A, HMG20B, HMGA1, HMGB2, HMGN1, HMGN2, HMGN3, HMGXB4, HNF1A, HNF1B, HNF4A, HNF4G, HNRNPAB, HNRNPD, HNRNPK, HNRNPUL1, HOPX, HOXA1, HOXA10, HOXA13, HOXA2, HOXA3, HOXA9, HOXB2, HOXB5, HOXB6, HOXC10, HOXC4, HOXC5, HOXC6, HOXC9, HOXD10, HOXD11, HOXD3, HOXD4, HOXD8, HOXD9, HR, HSBP1, HSF1, HSF2, HSF2BP, HTATIP2, HTATSF1, HTT, ID1, ID2, ID3, IFI16, IFNG, IGHMBP2, IKBKB, IKBKG, IKZF1, IKZF2, IKZF3, IL1B, IL6, ILF2, ILF3, ING1, ING2, ING3, ING4, ING5, IRF1, IRF2, IRF2BP1, IRF3, IRF4, IRF5, IRF6, IRF7, IRF8, IRF9, IRX2, IRX3, IRX5, IRX6, ISL1, ISL2, ISX, ITGB2, IVNS1ABP, JAG1, JARID2, JAZF1, JDP2, JMJD1C, JMY, JUN, JUNB, JUND, JUP, KAT2B, KAT5, KAT6A, KAT6B, KAT7, KCNIP3, KDM2A, KDM4B, KDM5A, KDM5B, KDM5D, KHDRBS1, KHDRBS2, KHSRP, KLF1, KLF10, KLF11, KLF12, KLF2, KLF3, KLF4, KLF5, KLF6, KLF7, KLF8, KLF9, KNTC1, L3MBTL1, L3MBTL2, LBX2, LDB1, LDB2, LEF1, LHX1, LHX2, LHX3, LHX4, LHX6, LHX9, LIMD1, LMO2, LMO3, LMO4, LMX1A, LMX1B, LRRFIP1, LYL1, LZTR1, LZTS1, MAF, MAF1, MAFA, MAFB, MAFF, MAFG, MAFK, MAML1, MAML3, MAPK10, MAPK11, MAPK12, MAPK13, MAPK14, MAPK8, MAPK9, MAX, MAZ, MBD1, MBD2, MCM2, MCM3, MCM4, MCM5, MCM6, MCM7, MCM8, MDM4, MECP2, MED1, MED12, MED13, MED14, MED15, MED17, MED20, MED21, MED23, MED26, MED27, MED30, MED6, MED7, MED8, MEF2A, MEF2C, MEF2D, MEIS1, MEIS2, MEIS3, MEOX1, MEOX2, MESP1, MGA, MIS18BP1, MITF, MIXL1, MLLT1, MLLT10, MLLT3, MLLT6, MLX, MLXIPL, MMS19, MNDA, MNT, MPHOSPH8, MRTFA, MRTFB, MSC, MSX1, MSX2, MTA1, MTA2, MTA3, MTF1, MTF2, MXD1, MXD3, MXD4, MXI1, MYB, MYBBP1A, MYBL1, MYBL2, MYC, MYCBP, MYCN, MYEF2, MYOCD, MYT1, MZF1, NAA15, NAB1, NAB2, NANOG, NAP1L4, NCOA1, NCOA3, NCOA4, NCOA5, NCOA6, NCOR1, NCOR2, NDN, NEIL2, NEUROD1, NEUROD2, NFAT5, NFATC1, NFATC2, NFATC3, NFATC4, NFE2, NFE2L1, NFE2L2, NFE2L3, NFIA, NFIC, NFIL3, NFIX, NFKB1, NFKB2, NFKBIB, NFKBIZ, NFRKB, NFX1, NFYA, NFYB, NFYC, NHLH1, NHLH2, NKD2, NKRF, NKX2-1, NKX3-1, NKX3-2, NKX6-2, NMI, NOTCH2, NOTCH3, NOTCH4, NPAS2, NR0B2, NR1H2, NR1H3, NR1H4, NR1I2, NR1I3, NR2C1, NR2C2, NR2E1, NR2E3, NR2F1, NR2F2, NR2F6, NR3C1, NR3C2, NR4A2, NR4A3, NR5A1, NR5A2, NR6A1, NRBF2, NRF1, NRIP1, NRL, NSD1, NUPR1, ONECUT1, ONECUT2, ONECUT3, OSR1, OSR2, OTX1, PA2G4, PAPOLA, PARN, PARP1, PATZ1, PAWR, PAX2, PAX3, PAX5, PAX6, PAX7, PAX8, PAX9, PBRM1, PBX1, PBX2, PBX3, PCBD1, PCBD2, PCGF2, PCGF6, PDCD11, PDGFA, PDGFB, PDGFD, PDLIM1, PDLIM4, PDLIM7, PDX1, PEG3, PER1, PER2, PER3, PGR, PHB2, PHF1, PHF10, PHF12, PHF21A, PHF23, PIAS1, PIAS2, PIAS3, PIAS4, PIR, PITX1, PITX2, PKNOX1, PKNOX2, PLAG1, PLAGL1, PLAGL2, PLRG1, PML, PMS1, PNN, PNRC2, POLR1A, POLR1B, POLR1C, POLR1D, POLR1H, POLR2A, POLR2B, POLR2C, POLR2D, POLR2G, POLR2J, POLR2K, POLR2L, POLR3A, POLR3C, POLR3D, POLR3E, POLR3F, POLR3H, POU1F1, POU2AF1, POU2F1, POU2F2, POU2F3, POU3F1, POU3F2, POU4F1, POU4F3, POU5F1B, POU6F1, POU6F2, PPARG, PPARGC1A, PPARGC1B, PPP3R1, PQBP1, PRDM1, PRDM16, PRDM2, PRDM4, PREB, PRKCA, PROX1, PRP4K, PRRX1, PSIP1, PSMD9, PTEN, PTTG1, PWP1, PYGO1, PYGO2, RAD51, RAD51B, RAD54B, RAI1, RAI14, RARA, RARB, RARG, RASGRF1, RB1, RBAK, RBBP4, RBBP7, RBCK1, RBFOX2, RBL1, RBL2, RBM14, RBM39, RBM7, RBMXL2, RBPJ, RCOR2, REL, RELA, RELB, RERE, REST, REXO4, RFC1, RFX1, RFX2, RFX3, RFX4, RFX5, RFX6, RFX7, RFXANK, RFXAP, RHOXF1, RLF, RLIM, RNF14, RNF141, RNF19A, RNF2, RNF4, RNPS1, RORA, RORB, RORC, RREB1, RSF1, RUNX1, RUNX1T1, RUNX2, RUNX3, RUVBL1, RUVBL2, RXRA, RXRB, RXRG, SAFB, SAFB2, SALL1, SALL2, SAP18, SAP30, SATB2, SCAF1, SCAND1, SCMH1, SCRT1, SCRT2, SEC14L2, SERTAD1, SERTAD2, SERTAD3, SETBP1, SFMBT1, SHOX, SHOX2, SHPRH, SIM1, SIM2, SIN3B, SIRT1, SIRT2, SIRT3, SIRT7, SIX1, SIX2, SIX3, SIX4, SIX5, SKI, SKIL, SLA2, SMAD1, SMAD2, SMAD3, SMAD4, SMAD5, SMAD6, SMAD7, SMAD9, SMARCA1, SMARCA2, SMARCA4, SMARCA5, SMARCB1, SMARCC1, SMARCC2, SMARCD1, SMARCD2, SMARCD3, SMARCE1, SMG1, SMURF2, SNAI1, SNAI2, SNAPC1, SNAPC2, SNAPC3, SNAPC4, SNAPC5, SND1, SNIP1, SNRPB, SNRPD1, SNW1, SOS1, SOS2, SOX10, SOX11, SOX12, SOX13, SOX15, SOX17, SOX18, SOX30, SOX4, SOX5, SOX6, SOX7, SOX8, SOX9, SP1, SP100, SP110, SP140, SP2, SP3, SP4, SPDEF, SPEN, SPI1, SPIB, SPIC, SRC, SRCAP, SREBF1, SREBF2, SRF, SRRM1, SRSF1, SRSF10, SRSF2, SRSF3, SRSF6, SRSF8, SRSF9, SSB, SSBP2, SSBP3, SSBP4, SSRP1, STAT1, STAT2, STAT3, STAT4, STAT5A, STAT5B, STAT6, SUB1, SUGP2, SUPT16H, SUPT3H, SUPT4H1, SUPT5H, SUPT7L, SUV39H2, SUZ12, TADA2A, TADA3, TAF1, TAF10, TAF11, TAF12, TAF13, TAF15, TAF1A, TAF1B, TAF1C, TAF4, TAF4B, TAF5, TAF6, TAF6L, TAF7, TAF9, TAF9B, TAL2, TARDBP, TBL1X, TBP, TBPL1, TBR1, TBX1, TBX15, TBX19, TBX2, TBX21, TBX3, TBX4, TBX5, TBXT, TCEA1, TCEA2, TCEAL1, TCERG1, TCF12, TCF21, TCF7, TCF7L1, TCF7L2, TCOF1, TEAD2, TEAD3, TEAD4, TEF, TF, TFAP2A, TFAP2B, TFAP2C, TFAP2E, TFAP4, TFCP2, TFCP2L1, TFDP1, TFDP2, TFEB, TFEC, TGFB1, TGFB1I1, TGIF1, TGIF2, THAP7, THRA, THRAP3, THRB, TIAL1, TIMELESS, TLE1, TLE2, TLE3, TLE5, TLR2, TLR4, TLR7, TLR8, TLX1, TLX2, TMF1, TNF, TNFAIP3, TOB1, TOE1, TOP2B, TOX2, TOX4, TP53, TP53BP1, TP63, TP73, TRIB3, TRIM16, TRIM22, TRIM24, TRIM25, TRIM28, TRIM29, TRIM32, TRIM5, TRIP11, TRIP13, TRIP4, TRIP6, TRPS1, TRRAP, TSC22D3, TSC22D4, TSG101, TWIST1, U2AF1, UBE2K, UBN1, UBP1, UBTF, UIMC1, UPF1, URI1, USF1, USF2, VAX1, VDR, VENTX, VHL, VSX1, WBP11, WT1, WWP1, WWTR1, XAB2, XBP1, XPC, XRCC3, XRCC5, XRCC6, YAF2, YBX1, YEATS4, YTHDC1, YY2, ZBED1, ZBTB11, ZBTB16, ZBTB17, ZBTB2, ZBTB24, ZBTB25, ZBTB3, ZBTB32, ZBTB33, ZBTB38, ZBTB43, ZBTB45, ZBTB48, ZBTB49, ZBTB5, ZBTB6, ZBTB7A, ZBTB7B, ZBTB7C, ZDHHC16, ZDHHC6, ZDHHC7, ZFHX3, ZFP2, ZFP36, ZFP36L1, ZFP64, ZFP91, ZFPL1, ZFPM1, ZFPM2, ZFX, ZHX1, ZHX2, ZHX3, ZIC1, ZIC2, ZIC4, ZKSCAN3, ZMYND11, ZNF10, ZNF101, ZNF107, ZNF136, ZNF142, ZNF143, ZNF146, ZNF148, ZNF155, ZNF165, ZNF174, ZNF20, ZNF202, ZNF205, ZNF208, ZNF219, ZNF227, ZNF232, ZNF239, ZNF24, ZNF263, ZNF274, ZNF276, ZNF277, ZNF281, ZNF282, ZNF287, ZNF334, ZNF335, ZNF337, ZNF33A, ZNF341, ZNF350, ZNF354A, ZNF384, ZNF396, ZNF398, ZNF408, ZNF41, ZNF410, ZNF417, ZNF423, ZNF426, ZNF439, ZNF44, ZNF446, ZNF451, ZNF461, ZNF467, ZNF471, ZNF473, ZNF488, ZNF496, ZNF510, ZNF524, ZNF557, ZNF558, ZNF559, ZNF567, ZNF580, ZNF581, ZNF587, ZNF589, ZNF592, ZNF593, ZNF628, ZNF638, ZNF639, ZNF646, ZNF653, ZNF655, ZNF670, ZNF675, ZNF689, ZNF691, ZNF7, ZNF709, ZNF713, ZNF74, ZNF740, ZNF75A, ZNF76, ZNF764, ZNF784, ZNF8, ZNF83, ZNF91, ZNFX1, ZRANB2, ZSCAN16, ZSCAN21, ZSCAN4
